Gene lists read by software from the paper's tables and supplementary files (Rummagene). Names were converted to human gene symbols, whatever the organism studied; row order is not kept.

Genes (55): ABCA1, ADAM21, ADGRV1, AICDA, AQP12B, BAX, C2CD3, CCDC61, CNGB3, COL6A1, CPLANE1, CUZD1, DNAJC13, FANCD2, FASTKD3, FLG, GAL3ST3, HLA-DRB5, HSP90AB1, KIF23, KIF9, KRAS, MAPK9, MYH14, MYH4, MYO5B, NADK, NCOA7, NOTCH4, NUTM2F, OR2T29, OR2T4, PEAK3, PRB1, PRSS3, RBM26, RELN, RETREG1, RFPL4AL1, RNF216, RYR1, SLC41A2, SLC9C1, SYNE1, TEKT4, TMEM54, TNS2, TPSAB1, TPSB2, TSC1, TTN, TXNDC16, ULK4, WSCD2, ZP3
Column: mmc2.xlsx-Sheet2-Gene_refGene
Caption: The presence of oncogenic mutations other than KRAS was excluded by whole exome sequencing (**Table S3**)  Table S3. WES of iPSCs from Case No. 2, Related to Figure 1

Paper: PMC6092694
